Paper: PMC3668889
Gene lists read by software from the paper's tables and supplementary files (Rummagene). Names were converted to human gene symbols, whatever the organism studied; row order is not kept.

Column: v1.xml-Table_2-Protein
Genes (16): ACTA1 ACTB ACTN1 ACTN4 CAND1 COPS2 COPS6 COPS8 CORO1C CUL1 FLNA MYL6B POTEE SKP1 SPTAN1 UBB
